Paper: PMC7738628
Gene lists read by software from the paper's tables and supplementary files (Rummagene). Names were converted to human gene symbols, whatever the organism studied; row order is not kept.

Column: Table_1.xlsx-Sup_Tab_1D-Kegg-Pathways-List_of_genes_in_seKegg_Pathways_at_P5_P10_and_in_common
Caption: over-interpretation. We also discarded some pathways related to extra-brain tissues (see complete lists in **Supplementary Table 1**)  Click here for additional data file
Genes (19): ADRB1, BDNF, CCL17, DDIT3, DUSP10, DUSP6, EPHA5, GADD45A, HSPA1A, IL15RA, IL6R, PER1, PER2, PF4, PLA2G4A, PROS1, S1PR1, THBD, TNFRSF9

Column: Table_1.xlsx-Sup_Tab_1D-Kegg-Pathways-Unnamed_11
Caption: over-interpretation. We also discarded some pathways related to extra-brain tissues (see complete lists in **Supplementary Table 1**)  Click here for additional data file
Genes (58): ADRA2C, CCKBR, CHRM2, CNR1, CRHR1, CXCL12, CYP51A1, DHCR24, DHCR7, DRD1, EFNA4, EPHA1, FDFT1, FDPS, GABRA5, GABRB2, GABRD, GJD2, GLP2R, GRIA1, GRIA3, GRIK1, GRIK2, GRIN3A, GRM7, GRM8, HMGCR, HMGCS1, HMGCS2, HSD17B7, HTR1B, IDI1, LRRC4C, MAS1, MASP2, MVD, MVK, NSDHL, NTNG1, PLXNB3, PTGER3, RGS3, RND1, ROBO2, RXFP1, SEMA3E, SEMA5B, SERPIND1, SQLE, TBXA2R, TM7SF2, TUBA1A, TUBA1B, TUBA4A, TUBB, TUBB2B, TUBB3, VIPR1

Column: Table_1.xlsx-Sup_Tab_1D-Kegg-Pathways-Unnamed_12
Caption: over-interpretation. We also discarded some pathways related to extra-brain tissues (see complete lists in **Supplementary Table 1**)  Click here for additional data file
Genes (49): ACVR2B, BLNK, BTK, C1QA, C3AR1, CAMK2B, CASP8, CCNT1, CCR7, CD72, CD79B, CDKN1A, CREB5, CX3CR1, CXCL11, CXCL16, CXCL5, ENO1, ETV6, EYA1, FGF6, FLI1, FOXO1, GRIN1, GRIN2B, HMGA2, HSPA8, IL11, IL1B, IL1R2, INPP5D, LBP, MAP3K8, MAPT, MYD88, NFKBIA, NTRK2, PFKFB3, PIK3R1, PLAT, PYCARD, RARA, RASGRP3, SERPING1, SYK, TAF15, TGFB1, TGFBR2, TSLP

Column: Table_1.xlsx-Sup_Tab_1D-Kegg-Pathways-Unnamed_13
Caption: over-interpretation. We also discarded some pathways related to extra-brain tissues (see complete lists in **Supplementary Table 1**)  Click here for additional data file
Genes (121): ACVR2B, AFF1, ANGPT2, ARC, ATF4, BDNF, BHLHE40, BMP2K, C1QA, C1QB, C1QC, C3AR1, C4B, CAMK2A, CAMK2B, CASP8, CCL17, CCL2, CCL3, CCL4, CCL5, CCL7, CCNT1, CCR7, CD14, CD86, CDKN1A, CEBPB, CNTF, CREB5, CRY2, CSF1, CSF2RB, CX3CR1, CXCL11, CXCL16, CXCL5, DDIT3, DUSP1, DUSP10, DUSP14, DUSP16, DUSP4, DUSP6, EIF4EBP1, ELK1, ENO1, ETV6, EYA1, FAS, FGF6, FLI1, FLNC, FLT1, FOS, FOXO1, GADD45A, GADD45B, GADD45G, GRIN1, GRIN2B, H3-3B, HMGA2, HMOX1, HSPA1A, HSPA8, HSPB1, IL11, IL15RA, IL1B, IL1R1, IL1R2, IL6R, IRF1, IRF8, JUN, JUND, LBP, MAP3K8, MAPT, MLF1, MTOR, MYD88, NFATC2, NFKBIA, NR1D1, NR4A1, NTRK2, OSMR, PER1, PER2, PF4, PFKFB3, PIK3R1, PLA2G4A, PLAT, PROS1, PYCARD, RAC2, RARA, RASGRP3, SERPINE1, SERPING1, SLC2A1, SOCS3, SPP1, SRF, STAT3, TAF15, TGFB1, TGFBR2, THBD, TIMP1, TLR1, TLR2, TNFRSF12A, TNFRSF1A, TNFRSF9, TSLP, VEGFA, VWF

Column: Table_1.xlsx-Sup_Tab_1E_IPA-Pathways-Unnamed_4
Caption: over-interpretation. We also discarded some pathways related to extra-brain tissues (see complete lists in **Supplementary Table 1**)  Click here for additional data file
Genes (23): ATF4, BACE2, BDNF, CCL2, CCL3L3, CCL4, CDH12, CEBPA, CEBPB, CEBPD, CNTF, CP, CSF1, DDIT3, DHCR24, DUSP1, ELK1, FAS, FCER1G, FOS, GFAP, IL1R1, IRF8

Column: Table_1.xlsx-Sup_Tab_1E_IPA-Pathways-Unnamed_5
Caption: over-interpretation. We also discarded some pathways related to extra-brain tissues (see complete lists in **Supplementary Table 1**)  Click here for additional data file
Genes (27): CALB1, CCL2, CCL3L3, CCL4, CCL5, CDH8, CEBPA, CEBPB, CEBPD, CSF1, CSNK2A2, DUSP1, ELK1, FAS, FCER1G, FDPS, FLNC, FOS, GSK3B, HMOX1, IRF1, ITGB3, JUN, LYZ, PLA2G4A, RAC2, TNFRSF1A

Column: Table_1.xlsx-Sup_Tab_1E_IPA-Pathways-Unnamed_7
Caption: over-interpretation. We also discarded some pathways related to extra-brain tissues (see complete lists in **Supplementary Table 1**)  Click here for additional data file
Genes (27): CCL4, CCL5, CD86, CEBPD, CNTF, CSF1, DDIT3, EIF4EBP1, ELK1, FAS, GSK3B, HMGCR, HSPB1, IL1R1, IL6R, IRS2, JUN, KRT18, OSMR, PTPN6, TLR1, TLR2, TNFRSF1A, TUBA1A, TUBB6, VAV1, VIM

Column: Table_1.xlsx-Sup_Tab_1E_IPA-Pathways-Unnamed_9
Caption: over-interpretation. We also discarded some pathways related to extra-brain tissues (see complete lists in **Supplementary Table 1**)  Click here for additional data file
Genes (23): EZR, FOS, FZD10, GRIA1, HMOX1, IL1R1, IL1RAPL1, IL1RAPL2, JUN, KRT18, MAP2K6, MSMO1, MTOR, NCF4, PPP1R15A, RAC2, SDC4, TLR1, TLR2, TNFRSF13B, TNFRSF1A, TUBB, TUBB3

Column: Table_1.xlsx-Sup_Tab_1E_IPA-Pathways-Unnamed_10
Caption: over-interpretation. We also discarded some pathways related to extra-brain tissues (see complete lists in **Supplementary Table 1**)  Click here for additional data file
Genes (23): FZD3, GABRA2, GABRA4, GRIA3, GSK3B, HSPB1, IL1R1, IL6R, INSIG1, JUN, MAP2K6, MCL1, MTOR, MVD, OSMR, PIK3C2B, RAC2, SDC4, SNAI1, TLR2, TNFRSF1A, TUBB3, TUBB4B

Column: Table_1.xlsx-Sup_Tab_1E_IPA-Pathways-Unnamed_11
Caption: over-interpretation. We also discarded some pathways related to extra-brain tissues (see complete lists in **Supplementary Table 1**)  Click here for additional data file
Genes (25): EZR, GABRB2, GABRD, GRM8, IL1R1, IL1RAPL1, IL6R, JUN, MCL1, MTOR, MVK, OSMR, PIK3C2B, PPP1R15A, RHOB, RPS6KC1, S100A8, SDC4, SERPINA3, SERPIND1, SRF, TLR2, TNFRSF1A, TUBB4B, TUBB6

Column: Table_1.xlsx-Sup_Tab_1E_IPA-Pathways-Unnamed_29
Caption: over-interpretation. We also discarded some pathways related to extra-brain tissues (see complete lists in **Supplementary Table 1**)  Click here for additional data file
Genes (28): ACTB, ACTG1, ACVR2B, ADAMTS4, ALDH3B1, AP2M1, APBB1IP, APOD, ATF3, ATF4, BCL2A1, CAMK2A, CASP4, CASP8, CCL2, CCL3L3, CD14, CD247, CD40, CD79B, CDH5, CDKN1A, CEBPB, CREB5, CYBA, ELK1, FOS, FOXO3

Column: Table_1.xlsx-Sup_Tab_1E_IPA-Pathways-Unnamed_30
Caption: over-interpretation. We also discarded some pathways related to extra-brain tissues (see complete lists in **Supplementary Table 1**)  Click here for additional data file
Genes (28): ARHGEF11, ATF4, BCL2A1, BIRC6, BLNK, BTK, CAMK2A, CAMK2B, CASP8, CCL2, CCL4, CCND1, CD200, CD300A, CD86, CDH11, CEBPB, CREB5, CSF1, CTSD, CYP1B1, EGR1, ELK1, EZR, FAS, FOS, GADD45B, GFAP

Column: Table_1.xlsx-Sup_Tab_1E_IPA-Pathways-Unnamed_31
Caption: over-interpretation. We also discarded some pathways related to extra-brain tissues (see complete lists in **Supplementary Table 1**)  Click here for additional data file
Genes (34): BLNK, BTK, CAMK2A, CAMK2B, CCL2, CCL3L3, CCL4, CCL5, CD83, CD86, CDC42EP1, CDH11, CDH7, CDKN1A, CEBPB, CEBPD, CREB5, CSF1, CYP1B1, DUSP1, ELK1, EZR, FAS, FCER1G, FN1, FOS, FOXO1, GADD45G, GFAP, HSPB1, IRF1, IRF8, IRS2, JUN

Column: Table_1.xlsx-Sup_Tab_1E_IPA-Pathways-Unnamed_32
Caption: over-interpretation. We also discarded some pathways related to extra-brain tissues (see complete lists in **Supplementary Table 1**)  Click here for additional data file
Genes (34): BTK, CCL3L3, CCL4, CCND1, CD40, CD79B, CD86, CDH15, CDH7, CEBPB, CEBPD, CNTF, CTSD, DIAPH3, EFNB3, ELK1, FAS, FCER1G, FGR, FLNC, FOS, GFAP, H1-2, HMOX1, HSPA8, HSPB1, HSPB2, IRF1, IRF8, JAK3, JUN, LMNA, MTOR, PDCD6IP

Column: Table_1.xlsx-Sup_Tab_1E_IPA-Pathways-Unnamed_33
Caption: over-interpretation. We also discarded some pathways related to extra-brain tissues (see complete lists in **Supplementary Table 1**)  Click here for additional data file
Genes (37): CCL4, CCL5, CCR7, CD79B, CD86, CDH18, CEBPB, CEBPD, CREB5, CYP1B1, ELK1, FAS, FGR, FOS, FOXO3, FYB1, GFAP, GNA13, GRIN1, HLA-A, HMOX1, HSPB1, HSPB2, IL1B, INPP5D, INSIG1, IRF8, JUN, LYZ, MAP3K8, MCL1, MTOR, NFKBIA, PLCB1, TIPARP, TLR2, TNFRSF1A

Column: Table_1.xlsx-Sup_Tab_1E_IPA-Pathways-Unnamed_34
Caption: over-interpretation. We also discarded some pathways related to extra-brain tissues (see complete lists in **Supplementary Table 1**)  Click here for additional data file
Genes (38): CCL5, CD79B, CDH5, CEBPD, CREB5, CSF1, CX3CR1, EIF4EBP1, FAS, FOS, FZD3, GABRA2, GNA13, HCK, HLA-A, HSPA8, HSPB1, IL1B, IL1R1, IL1RAPL1, INPP5D, IRS2, JUN, LBP, LIMK2, LYZ, MAP3K8, MAPT, MTOR, NFKBIA, PARP12, PIK3R1, PLCB1, PPP1R15A, PRKCQ, TNFRSF13B, TNFRSF1A, TUBA1C

Column: Table_1.xlsx-Sup_Tab_1E_IPA-Pathways-Unnamed_35
Caption: over-interpretation. We also discarded some pathways related to extra-brain tissues (see complete lists in **Supplementary Table 1**)  Click here for additional data file
Genes (36): CREB5, CSF1, EPHA5, EZR, FAS, FCER1G, FOS, GABRG2, GFAP, GNA13, GRIN1, HMOX1, IL1B, IL1R1, IL1R2, ITPR1, JUN, MAP3K8, MSN, MTOR, MYD88, NCF4, NFIB, OPN1SW, PARP4, PIK3R1, PLCB1, PLCB4, PRKCQ, RAC2, RASD1, RHOB, SPP1, TNFRSF1A, TNFRSF25, TUBB6

Column: Table_1.xlsx-Sup_Tab_1E_IPA-Pathways-Unnamed_36
Caption: over-interpretation. We also discarded some pathways related to extra-brain tissues (see complete lists in **Supplementary Table 1**)  Click here for additional data file
Genes (40): CSF1, EPHB3, FOS, FZD10, HCK, HLA-A, HMOX1, HSPB1, IL1R2, INPP5D, JUN, LBP, MAP3K9, MAPT, MCL1, MSN, MTOR, MYD88, MYH10, NFATC2, NFKBIA, OSMR, PARP9, PFKFB3, PIK3R1, PLCB1, PLCB4, PPP1R12A, PRKCQ, PTPN6, RASD1, S100A8, SERPINA3, TGFB1, TGM2, TLR2, TUBA1C, VAV1, VCL, VIM

Column: Table_1.xlsx-Sup_Tab_1E_IPA-Pathways-Unnamed_37
Caption: over-interpretation. We also discarded some pathways related to extra-brain tissues (see complete lists in **Supplementary Table 1**)  Click here for additional data file
Genes (34): CDH5, FZD10, GABRA4, GFAP, GLG1, GRIA2, HLA-A, HSPB2, IL1RAPL1, JAK3, JUN, MCL1, MYD88, NCF4, OSMR, PAK4, PIK3R1, PIP5K1A, PLA2G5, PLCB1, PPP1R12A, RAC2, RASD1, RXRG, S100A8, SERPINA3, SLC2A1, SOCS3, TGFBR2, TLR1, TLR2, TNFRSF1A, TUBA3E, VEGFA

Column: Table_1.xlsx-Sup_Tab_1E_IPA-Pathways-Unnamed_38
Caption: over-interpretation. We also discarded some pathways related to extra-brain tissues (see complete lists in **Supplementary Table 1**)  Click here for additional data file
Genes (38): CDH5, CXCL16, EZR, FN1, FZD4, GABRB1, GLG1, GNA13, GRIN2B, HMOX1, IL1B, JUN, MAP3K8, OSMR, PIK3R1, PIP5K1A, PLCB4, PPP1R12A, PRKCQ, RASD1, S100A8, S1PR3, SERPINA3, SH3BP2, SLC1A2, SOCS3, SRF, STAT6, SYK, SYN2, TGM2, TLR2, TNFAIP6, TNFRSF1A, TNFSF15, TUBA1C, TUBB6, XPA

Column: Table_1.xlsx-Sup_Tab_1E_IPA-Pathways-Unnamed_39
Caption: over-interpretation. We also discarded some pathways related to extra-brain tissues (see complete lists in **Supplementary Table 1**)  Click here for additional data file
Genes (25): EZR, FOS, GLUL, IL1B, ITPR1, JUN, MAP3K9, PPP1R12A, PRKCQ, RAC2, SDC4, SFRP4, SOCS3, STAT3, SYK, TGFB1, TLR1, TLR2, TNFAIP6, TNFRSF1A, TNKS2, TUBB6, VAV1, VCL, VIM

Column: Table_1.xlsx-Sup_Tab_1E_IPA-Pathways-Unnamed_40
Caption: over-interpretation. We also discarded some pathways related to extra-brain tissues (see complete lists in **Supplementary Table 1**)  Click here for additional data file
Genes (23): FN1, GLG1, GRIN2B, IL1B, IL1R1, ITSN1, JUN, LIMK2, MYH10, NFATC2, NFIA, PTPN6, SEPTIN3, SERPINA3, SOCS3, STAT3, SYK, TCF4, TLR2, TNFRSF1A, VAV1, VEGFA, VIM

Column: Table_1.xlsx-Sup_Tab_1E_IPA-Pathways-Unnamed_41
Caption: over-interpretation. We also discarded some pathways related to extra-brain tissues (see complete lists in **Supplementary Table 1**)  Click here for additional data file
Genes (21): HLA-A, IL1B, IL1R1, IL1R2, IL1RAPL1, JAK3, MAP3K9, MAPT, MSN, MYD88, NFIX, PRKCQ, RAC2, SDC4, SERPINE1, STAT6, TCF4, TNFRSF1A, VAV1, VEGFA, VIM

Column: Table_1.xlsx-Sup_Tab_1E_IPA-Pathways-Unnamed_47
Caption: over-interpretation. We also discarded some pathways related to extra-brain tissues (see complete lists in **Supplementary Table 1**)  Click here for additional data file
Genes (5): PLA2G5, PRKCQ, PYCARD, TNFRSF1A, VIM
